Paper: PMC12823746
Gene lists read by software from the paper's tables and supplementary files (Rummagene). Names were converted to human gene symbols, whatever the organism studied; row order is not kept.

Column: 277_2026_6754_MOESM1_ESM.xlsx-Suppl_Table_2-Unnamed_4
Genes (1277): ABCB1, ABCC2, ABI1, ABL1, ABL2, ACIN1, ACTB, ACVR1B, ACVR2A, ADD3, ADGRA2, ADH1B, ADIPOR1, AFDN, AFF1, AFF3, AFF4, AGAP2, AGER, AICDA, AIP, AJUBA, AKAP17A, AKR1B1, AKT1, AKT2, AKT3, ALDH2, ALDH3B2, ALK, ALKBH8, ALX3, AMER1, AMN1, AMPH, AMT, ANTKMT, AP3B1, APC, APP, AR, ARAF, ARFRP1, ARHGAP26, ARHGAP35, ARID1A, ARID2, ARID5B, ARL8B, ARMC2, ARNT, ARPP21, AS3MT, ASH1L, ASH2L, ASMT, ASMTL, ASXL1, ASXL2, ATF7IP, ATF7IP2, ATM, ATP10A, ATPSCKMT, ATR, ATRX, AURKA, AURKB, AUTS2, AXIN1, AXIN2, AXL, B2M, B3GALT4, BACH1, BAP1, BARD1, BAZ1A, BAZ2A, BCDIN3D, BCL11B, BCL2, BCL2L1, BCL2L11, BCL2L2, BCL3, BCL6, BCL9, BCOR, BCORL1, BCR, BEND3, BHMT, BHMT2, BICRAL, BIRC3, BLM, BLNK, BMI1, BMPR1A, BNIP3, BRAF, BRCA1, BRCA2, BRD4, BRD9, BRIP1, BTG1, BTG2, BTG3, BTK, BTLA, BTN2A2, BUB1B, BUD23, CALM1, CALM2, CALM3, CALR, CAMK2A, CAMKMT, CARD11, CARM1, CARNMT1, CASP8AP2, CAV1, CBFA2T2, CBFA2T3, CBFB, CBL, CBLB, CBLL1, CCL2, CCL5, CCN6, CCND1, CCND2, CCND3, CCNE1, CCR2, CCT6B, CD200, CD22, CD274, CD36, CD44, CD58, CD70, CD79A, CD79B, CD99, CDA, CDC42, CDC73, CDH1, CDK10, CDK12, CDK4, CDK6, CDK8, CDKN1A, CDKN1B, CDKN1C, CDKN2A, CDKN2B, CDKN2C, CEBPA, CEBPB, CEBPD, CEMIP2, CEP57, CGGBP1, CHD1, CHD2, CHD4, CHD7, CHEK1, CHEK2, CHIC2, CHTOP, CIC, CKLF, CKS1B, CLCF1, CLDN6, CLTC, CMTM1, CMTR1, CMTR2, CNOT3, CNTF, CNTRL, COIL, COL6A2, COMT, COMTD1, COPRS, COQ3, COQ5, CPAP, CPNE1, CREBBP, CRKL, CRLF2, CRLF3, CSF1R, CSF2, CSF2RA, CSF2RB, CSF3R, CSH1, CSH2, CSHL1, CSKMT, CTCF, CTCFL, CTLA4, CTNNA1, CTNNB1, CTR9, CUL3, CUX1, CXCL6, CXCR4, CXXC4, CYLD, CYP19A1, CYP1A2, CYP1B1, CYP2A6, CYP2B6, CYP2C19, CYP2C9, CYP2D6, CYP3A4, CYP3A5, CYYR1, DAB1, DAB2IP, DACH1, DACH2, DALRD3, DAXX, DCK, DCPH1, DDC, DDR1, DDR2, DDX3X, DDX5, DDX6, DEK, DENND4A, DGCR8, DHFR, DHX15, DHX9, DICER1, DIMT1, DIO2, DIP2B, DLEC1, DLG2, DMD, DMRTC2, DNAJC15, DNM2, DNMT1, DNMT3A, DNMT3B, DNMT3L, DNTT, DOT1L, DPH5, DPPA2, DPPA3, DPYD, DROSHA, DUSP2, DUX4, DYRK1A, EBF1, EBF3, EBI3, ECE2, ECT2L, EDEM1, EED, EEF1AKMT1, EEF1AKMT2, EEF1AKMT3, EEF1AKMT4, EEF1AKMT4-ECE2, EEF2KMT, EGF, EGFR, EGR1, EGR2, EGR3, EHMT1, EHMT2, EIF4A2, ELF1, ELF3, ELL, ELN, ELP2, EMG1, EP300, EPCAM, EPHA1, EPHA2, EPHA3, EPHA5, EPHA7, EPHA8, EPHB2, EPHB6, EPOR, EPPK1, EPS15, ERBB2, ERBB3, ERBB4, ERC1, ERCC1, ERCC2, ERCC3, ERCC4, ERCC5, ERG, ERRFI1, ESR1, ESR2, ETFBKMT, ETFRF1, ETS2, ETV1, ETV4, ETV5, ETV6, EVX1, EWSR1, EXOC2, EXT2, EZH1, EZH2, EZHIP, F2, F2R, FAM156A, FAM156B, FAM47E, FAM86B1, FAM86B2, FANCA, FANCB, FANCC, FANCD2, FANCE, FANCF, FANCG, FANCL, FAS, FAT1, FBL, FBLL1, FBRSL1, FBXO11, FBXO28, FBXO32, FBXW7, FCGR2B, FDXACB1, FER, FGF10, FGF14, FGF19, FGF23, FGF3, FGF6, FGFR1, FGFR2, FGFR3, FGFR4, FGR, FH, FHIT, FIGNL1, FIP1L1, FLCN, FLI1, FLNB, FLT1, FLT3, FLT4, FOXA1, FOXA2, FOXJ3, FOXL2, FOXO1, FOXO3, FOXP1, FRS2, FSTL5, FTSJ1, FTSJ3, FUBP1, FUS, FYN, GAB1, GABRA6, GADD45B, GALNT14, GAMT, GATA1, GATA2, GATA3, GATA4, GATA6, GBP7, GH1, GH2, GHR, GIGYF2, GLI1, GLIPR1, GNA11, GNA13, GNAQ, GNAS, GNB1, GNB2, GNMT, GNPAT, GOPC, GPN3, GPR150, GRHL1, GRM2, GRM3, GRWD1, GSK3B, GSPT1, GSTM1, GSTP1, GTPBP3, H3-3A, HAMP, HBA1, HBA2, HBB, HDAC1, HDAC2, HDAC4, HDAC7, HELLS, HEMK1, HEMK2, HENMT1, HES1, HES5, HGF, HGS, HINFP, HLCS, HLF, HMGA2, HMGB1, HNF1A, HNF1B, HNMT, HNRNPA2B1, HNRNPUL1, HOXA10, HOXA5, HOXA9, HR, HRAS, HSD17B10, HSD3B1, HSP90AA1, HSPA13, ICMT, ID3, IDH1, IDH2, IFNA16, IFNAR1, IFNAR2, IFNB1, IFNE, IFNG, IFNL1, IFNL2, IFNL3, IFNL4, IGF1R, IGF2, IGH, IGK, IGL, IGLL1, IKBKE, IKZF1, IKZF2, IKZF3, IL10, IL10RA, IL10RB, IL13RA1, IL15, IL15RA, IL21R, IL26, IL2RA, IL2RB, IL2RG, IL31RA, IL4, IL5, IL6, IL7R, IL9, IL9R, ILK, INHBA, INMT, INO80, INO80D, INPP4B, INPP5D, INPP5E, INSL6, INSR, IRAK4, IRF1, IRF2, IRF4, IRF8, IRS2, ITCH, ITGB2, JAK1, JAK2, JAK3, JARID2, JMJD1C, JMJD6, JUN, KAT6A, KCNE2, KCNJ6, KDM1A, KDM1B, KDM2A, KDM2B, KDM3A, KDM3B, KDM4A, KDM4B, KDM4C, KDM4D, KDM4E, KDM4F, KDM5A, KDM5C, KDM6A, KDM7A, KDR, KEAP1, KEL, KIAA1958, KIT, KLF2, KLF4, KLHL6, KLLN, KMT2A, KMT2B, KMT2C, KMT2D, KMT2E, KMT5A, KMT5B, KMT5C, KRAS, L3MBTL3, LAMA2, LARP7, LCAT, LCK, LCMT1, LCMT2, LCOR, LEF1, LEMD3, LEP, LEPROT, LETM1, LIFR, LMO1, LMO2, LRP1B, LRRK2, LRTOMT, LTK, LYL1, LYN, LYST, LZTR1, MAGI2, MALT1, MAP2K1, MAP2K2, MAP2K4, MAP3K1, MAP3K11, MAP3K14, MAP3K2, MAP3K4, MAPK1, MAPK8IP1, MAPKAPK5, MAPT, MAT1A, MBD1, MBD2, MBD3, MBD3L1, MBD3L2, MBD3L2B, MBD3L3, MBD3L4, MBD3L5, MBNL1, MCL1, MCM9, MDM2, MDM4, MECOM, MECP2, MED12, MED13, MEF2B, MEF2C, MEF2D, MEN1, MEPCE, MERTK, MET, METTL1, METTL13, METTL14, METTL15, METTL16, METTL17, METTL18, METTL21A, METTL21C, METTL22, METTL23, METTL24, METTL25, METTL25B, METTL2A, METTL2B, METTL3, METTL4, METTL5, METTL6, METTL8, METTL9, MFSD11, MGA, MGMT, MIS18A, MITF, MKKS, MKRN2, MLH1, MLLT1, MLLT10, MLLT11, MLLT3, MLLT6, MMP3, MORC2, MPHOSPH8, MPL, MRE11, MRM1, MRM2, MRM3, MSH2, MSH3, MSH6, MSL2, MST1, MST1R, MTA1, MTAP, MTF2, MTHFR, MTO1, MTOR, MTR, MTRR, MUC16, MUL1, MUTYH, MVP, MYB, MYC, MYCL, MYCN, MYD88, MYH11, MYH9, MYO18B, MYO3A, MYO3B, NAP1L1, NAV3, NBN, NCAM2, NCBP1, NCBP2, NCOA5, NCOR1, NCOR2, NCSTN, NDUFAF5, NDUFAF7, NEDD4, NEK2, NELL2, NEUROD1, NF1, NF2, NFE2L2, NFKBIA, NFKBIE, NIPBL, NKX2-1, NMI, NNMT, NOL4L, NOLC1, NOP2, NOP56, NOP58, NOPCHAP1, NOTCH1, NOTCH2, NPM1, NQO1, NR3C1, NR3C2, NR5A1, NRAS, NRG1, NSD1, NSD2, NSD3, NSUN2, NSUN3, NSUN4, NSUN5, NSUN6, NSUN7, NT5C2, NTMT1, NTMT2, NTRK1, NTRK2, NTRK3, NUP214, NUP93, NUP98, NUTM1, OBSCN, OCIAD1, OCIAD2, OLIG2, ORAI1, OTUD3, P2RY8, PAF1, PAG1, PAK1, PAK3, PALB2, PARP8, PAX1, PAX5, PAXBP1, PBRM1, PBX1, PBX3, PC, PCGF2, PCIF1, PCM1, PCMT1, PCMTD1, PCMTD2, PCNT, PDCD1, PDCD1LG2, PDE4B, PDGFB, PDGFRA, PDGFRB, PDK1, PDPK1, PDS5B, PEMT, PHF19, PHF2, PHF20L1, PHF6, PHF8, PHOX2B, PIAS1, PICALM, PIGU, PIK3AP1, PIK3C2B, PIK3C3, PIK3CA, PIK3CB, PIK3CD, PIK3CG, PIK3IP1, PIK3R1, PIK3R2, PIK3R4, PINK1, PKD1, PKD2, PLCG2, PLK1, PLK3, PML, PMS1, PMS2, PNMT, POLD1, POLE, POLQ, POT1, POU2F3, PPHLN1, PPM1D, PPM1L, PRDM1, PRDM10, PRDM11, PRDM12, PRDM13, PRDM14, PRDM15, PRDM16, PRDM2, PRDM4, PRDM5, PRDM6, PRDM7, PRDM8, PRDM9, PREX2, PRF1, PRKAR1A, PRKCI, PRKD1, PRKDC, PRKN, PRL, PRLR, PRMT1, PRMT2, PRMT3, PRMT5, PRMT6, PRMT7, PRMT8, PRMT9, PRPF8, PRSS3, PRX, PSMB1, PSMB2, PSMB5, PSMD1, PSMD2, PSMG1, PSPC1, PTCH1, PTEN, PTGFR, PTH2, PTK2, PTK2B, PTK6, PTPN1, PTPN11, PTPN2, PTPN6, PTPRC, PTPRD, PTPRO, PUS10, PWWP3A, PYCARD, PYGO2, QKI, QTRT1, RAC1, RAD21, RAD50, RAD51, RAF1, RAG1, RAG2, RAMAC, RAMACL, RANBP2, RAP1GDS1, RARA, RARB, RARG, RARRES1, RASGEF1A, RASSF3, RAVER2, RB1, RBM10, RBM15, RBM15B, RCSD1, RECQL4, RELN, RESF1, RET, RGL4, RHOA, RICTOR, RIPK4, RIT1, RLF, RNF41, RNF43, RNMT, ROS1, RPL10, RPL11, RPL22, RPL5, RPS14, RPS6KB1, RPTOR, RRM1, RRP8, RRP9, RUNX1, RUNX1T1, RXRA, RXRB, RXRG, SAC3D1, SAE1, SALL3, SAMD1, SAMHD1, SAMSN1, SAMTOR, SATB1, SBDS, SDCCAG8, SDHA, SDHB, SDHC, SDHD, SEMA6A, SENP1, SEPTIN9, SERP2, SESN1, SET, SETBP1, SETD1A, SETD1B, SETD2, SETD3, SETD4, SETD5, SETD6, SETD7, SETD9, SETDB1, SETDB2, SETMAR, SF1, SF3B1, SFRP2, SGF29, SGK1, SH2B3, SH2D1A, SHH, SHMT1, SHMT2, SHOC2, SIM2, SIN3A, SIRT1, SLC19A1, SLC1A2, SLC22A1, SLC22A2, SLC29A1, SLC30A10, SLC30A7, SLC31A1, SLC34A2, SLC45A3, SLCO1B1, SLIT2, SLX4IP, SMAD1, SMAD2, SMAD3, SMAD4, SMAD7, SMARCA2, SMARCA4, SMARCA5, SMARCB1, SMC1A, SMC3, SMO, SMYD1, SMYD2, SMYD3, SMYD4, SMYD5, SNCAIP, SNRNP70, SNU13, SNX2, SOCS1, SOCS2, SOCS3, SOCS5, SOCS6, SOS1, SOX10, SOX11, SOX17, SOX2, SOX9, SPARC, SPEN, SPI1, SPOP, SPOUT1, SPRED1, SPTA1, SQSTM1, SRC, SRRM1, SRRT, SRSF2, SRSF3, SS18, SSBP2, STAG2, STAMBP, STAT1, STAT2, STAT3, STAT4, STAT5A, STAT5B, STAT6, STIL, STK11, STK3, STK32C, STMN1, STPG4, STRA6, STRN3, STX11, STXBP2, SUFU, SUPT6H, SUV39H1, SUV39H2, SUZ12, SYK, TAF1, TAF15, TAL1, TAL2, TANK, TARBP1, TARP, TAS2R38, TASOR, TBL1XR1, TBX1, TBX3, TCF12, TCF3, TCF4, TCF7, TDRD1, TDRD5, TEK, TEKT4, TENT5C, TERT, TET1, TET2, TEX15, TFB1M, TFB2M, TFF1, TGFBR1, TGFBR2, TGS1, THADA, THUMPD2, THUMPD3, TIAM1, TLE1, TLE4, TLR4, TLX1, TLX3, TMED1, TMEM185A, TMPRSS15, TMPRSS2, TMT1A, TMT1B, TNF, TNFAIP3, TNFRSF14, TNFRSF17, TNFRSF19, TOMT, TOP1, TOP2A, TOX, TP53, TP63, TPMT, TPTE, TPTE2, TRAF2, TRAF3, TRAF3IP2, TRAF5, TRDMT1, TRIM28, TRMO, TRMT1, TRMT10A, TRMT10B, TRMT10C, TRMT11, TRMT112, TRMT13, TRMT1L, TRMT2A, TRMT2B, TRMT44, TRMT5, TRMT6, TRMT61A, TRMT61B, TRMT9B, TRMU, TRRAP, TSC1, TSC2, TSC22D1, TSHR, TSHZ2, TSHZ3, TSLIG3A, TSLIG3B, TSLP, TSPYL2, TTF1, TTLL6, TUBB3, TYK2, TYMS, TYRO3, TYW2, TYW3, U2AF1, UBA2, UBE2A, UBE2D3, UBE2I, UBE3A, UBN1, UGT1A1, UHRF1, ULBP1, ULBP3, UNC13D, USP1, USP49, USP7, USP9X, UTP23, VCPKMT, VEGFA, VEZF1, VHL, VIRMA, VPREB1, WAC, WDR4, WDR48, WDR6, WEE1, WRAP53, WRN, WT1, WTAP, XBP1, XIAP, XPC, XPO1, XRCC1, YAP1, YES1, YWHAQ, ZAP70, ZBED1, ZBED4, ZBTB16, ZBTB2, ZBTB7A, ZC3H13, ZC3HAV1, ZCCHC4, ZCCHC7, ZDBF2, ZEB2, ZFP36L2, ZFP57, ZFY, ZMIZ1, ZMYM2, ZMYM3, ZNF217, ZNF260, ZNF276, ZNF292, ZNF304, ZNF362, ZNF384, ZNF445, ZNF473, ZNF521, ZNF595, ZNF703, ZPBP, ZRSR2
